Paper: PMC12142525
Gene lists read by software from the paper's tables and supplementary files (Rummagene). Names were converted to human gene symbols, whatever the organism studied; row order is not kept.

Column: mmc1.docx-1-Gene
Genes (10): AQP4, TJP1, SLC5A1, AQP3, SLC15A1, MUC2, GAPDH, SLC9A3, FABP2, IL10
